Paper: PMC7031650
Gene lists read by software from the paper's tables and supplementary files (Rummagene). Names were converted to human gene symbols, whatever the organism studied; row order is not kept.

Column: SCT3-9-389-s003.docx-0-AND_positive_for_at_least_1_of
Caption: Table S1 Primer sequences for mRNA transcript analysis  Click here for additional data file
Genes (11): STAT1 CDK1 COMP CDC20 COL12A1 MYOG ACAN DES COL5A1 AURKA MKI67

Column: SCT3-9-389-s003.docx-0-Marker_genes_positive_for_4_or_more
Caption: Table S1 Primer sequences for mRNA transcript analysis  Click here for additional data file
Genes (11): POSTN THY1 BMPR2 PDGFRB RUNX2 SPARC OGN SOX9 COL1A1 PRRX1 NT5E

Column: SCT3-9-389-s002.xlsx-Cluster_naming_criteria-AND_positive_for_at_least_1_of
Caption: Supplementary File S1 Distinct clusters and their specific processes. The separation into individual clusters displayed 29 clusters, 15 of which were exclusive to the CDM, 11 were GM‐specific, whereas 3 clusters were shared between CDM and GM. Significantly enriched gene ontology terms associated with cluster‐specific marker genes are shown for relevant biological processes, that is, processes related to bone and/or cartilage healing and homeostasis  Click here for additional data file
Genes (23): PRRX1 ACAN SOX9 MKI67 COL1A1 DES NT5E ANGPTL5 COMP SPARC ANGPTL7 NOTCH2 MYOG AURKA POSTN CD34 OGN CDC20 CDK1 BMPR2 COL5A1 STAT1 COL12A1

Column: SCT3-9-389-s002.xlsx-Cluster_naming_criteria-marker_genes_positive_for_4_or_more
Genes (10): SPARC OGN COL1A1 POSTN PDGFRB SOX9 RUNX2 THY1 NT5E PRRX1

Column: SCT3-9-389-s002.xlsx-Avg_marker_gene_expression-Gene
Genes (532): ARL6IP1 GPX3 KRT7 PLTP ACKR4 HLA-A FOXO1 FZD7 HMGCS1 KITLG EBF2 DDIT4 AMOT RARRES2 LRRC75A TNFRSF19 ERRFI1 MT1M RGS3 HSPB7 RBPJ BRINP1 SKIL MT-ND2 NEK10 SAT1 SFRP4 CLEC2B RCAN1 TNFRSF11B FIBIN PLXDC2 HMOX1 MASP1 COL14A1 TENT5A MMP16 CCND1 SOX9 ID1 IER3 TOP2A TET1 ZNF436 CTSK LDLR ABCA8 SERPINF1 IGFBP3 SOX4 CMYA5 COL1A1 DDIT4L SLC40A1 PDGFRB GSN ANGPTL4 DPT POSTN S100A6 AKR1C1 IGF1 MYLK LAMB1 CFHR1 CTHRC1 PRSS23 CFD PLPP3 GEM ISM1 CILP2 TYMS IFIT3 GBE1 ACAN H2AZ1 SLIT2 RPS18 THBS4 OGN RAB30 STEAP4 THBS2 GAS7 FAM180A SPON2 SRGAP3 TNNT3 PROCR TNNC2 JUN CCL2 ASPM ID3 FABP5 RECK SPRY1 BIRC5 RPS4Y1 NEK7 COL11A1 GPSM2 ATP2B1 ANKH DEPP1 TUBA1A ASPN HMGA2 SNX29 SELENOP SCRG1 SEMA3C MAFB LRMDA CEMIP PIK3IP1 SCARA5 AR PCOLCE IL32 MFAP4 PDGFD ADH1B TMT1A SUGCT FBXO32 LUM APOBEC3C FOS ECM2 SVIL PCLAF ZFP36 TMEM64 VEPH1 FDPS TNFAIP2 EGR3 PHLDB2 IGSF10 TACC2 GDF15 FXYD1 RND3 FGF7 EFEMP1 SFRP2 APOD LRP6 IGFBP5 MAF ISG15 PLEKHA5 TGFBI CENPF HELLS OSR2 MSMO1 TRIB2 TM4SF1 PTGDS C1R MKI67 CKB CCN5 SCG5 CTSF GDF10 IFI27 COLEC12 SRPX EPHX1 PRC1 IER2 PLK2 WIPF1 TAGLN DEPTOR FGF18 MT1X TXNRD1 TPM2 JUNB SQLE ITGA10 ARHGAP20 BHLHE41 NOVA1 VIM RFLNB MEOX2 MT2A MARCKSL1 AQP1 CDKN2D LBH PLAUR GFRA1 NR4A1 CBR3 GAS1 FMN1 SMC4 COL15A1 PRRT2 LNPK MGP CENPW NQO1 HMGA1 PLAT DKK1 COL8A1 BMPER TNFAIP6 PTGER2 CD9 CCN2 MYC CTSC DBP EGR2 TSHZ2 GCNT1 CYP3A5 BOC SCD SMOC1 H4C3 ENPP1 ATF5 DUSP1 SASH1 MXRA5 SLC7A11 FNDC1 RIMS1 CD34 NBL1 WNT2 CCN1 SRM IRX3 PTGFR LMOD1 LTBP2 TMEM158 S100A10 SLC14A1 TIMP1 CELF2 RUNX1T1 SPRY2 OAF AKR1C2 GASK1B SESTD1 RBP4 HLA-B NTRK2 ST8SIA1 TNXB H1-2 SRGN AUTS2 PLAGL1 ZNF503 SULF1 CPXM2 PLXDC1 MIDN IFI6 PDGFRL SCUBE3 UBE2S PER3 RGCC NID2 PHLDA1 PYCARD PTTG1 ANGPTL1 CLU RGMB SGK1 AKR1C3 COL3A1 PIK3R1 SLC1A3 WWTR1 CDKN3 GJA1 STEAP2 PSAT1 RORA C1orf56 OMD ABCA6 CDKN1C NRP2 CYTL1 CRABP2 C17orf58 PAPPA FZD4 KLF10 KPNA2 PTX3 STMN1 KCNMA1 NNMT ATAD2 PSD3 CCDC8 HMGN2 ZNF385D CREB5 ADAMTS1 TCEAL7 INHBA MDK JAG1 ITGA8 SIX1 STK17B KRT18 SERPINE2 CKAP2 AKAP12 CDC42SE1 DCN NR1D1 JPT1 ABI3BP EGR1 KCND2 C1QTNF2 CKS2 IGF2 ANGPTL7 IL17RD CAPG FILIP1L CHI3L1 G0S2 ECRG4 CILP GALNT1 AXIN2 ARRDC3 ADAMTS6 LAYN OLFML2B CRLF1 SEPTIN6 LDB2 HMGB2 OLFML2A PRG4 CLDN11 NFKBIA COMP INSIG1 CHODL EDIL3 ANGPTL5 CYP1B1 PI16 GPR155 CPE NFIA COL12A1 TGFB2 DCBLD2 ADM FAM180B MTCL1 VCAM1 KLF6 SCX FGL2 SFRP1 MET MKX PLEKHH2 UBE2C ADCY7 PPP1R3C MGST1 EBF1 SLPI BMP4 RAB23 VWCE MYLIP ACTA2 CD248 SERPINE1 CAV1 SERPINI1 CDON SERTAD4 FAT4 NES TUBB4B MSX1 PLAU KAZALD1 EMP1 ELN PDZRN3 USP53 CCDC80 TIMP3 TMPO SNAI2 PTN UROD UCHL1 TASP1 GAS6 FABP3 GSTM5 MOXD1 MME GHR MEF2C AHR RPL22L1 SPARC COL1A2 SLC20A1 ZNF521 IL11RA SYNE2 PRELP NEDD9 FST ID2 CXCL12 CTNNB1 PTPRS KLF4 RASSF2 HAPLN1 CSTA TGFB3 MT1E BDKRB2 ADAMTS5 PIEZO2 TNFRSF12A RDH10 COL21A1 TRIO HIVEP2 NMB TTLL7 ADAM12 SESN3 COXFA4L2 ANKRD1 MAN1C1 PGM2L1 CDKN1A ARHGAP22 CLEC3B RDH5 HMGB3 KCTD12 NUSAP1 ECM1 TUBA1B CCDC102B MEST GREM2 GXYLT2 TPX2 LEPR PRRG3 SIRAL2 RABGAP1 STMN2 S100A4 ODF2L NTNG1 HTRA3 MYL11 LRRC17 PCOLCE2 SCARA3 MYL6B TBX3 NR2F2 THBS1 SOD2 MRPS6 TNNI1 IGFBP7 PENK IGFBP4 HES1 PIM1 PRICKLE1 ETV1 F2R GREM1 COL4A1 CCBE1 PLPP1 TNC PEG10 KLF2 ACTC1 SMS MTSS1 CHRDL2 HNRNPH1 DUSP6 ADGRA3 FN1 WNT5A SYNPO2 PPL CTSL FOSB GADD45B LIMCH1 H1-0 TPM1 PDE5A
